Paper: PMC6556009
Gene lists read by software from the paper's tables and supplementary files (Rummagene). Names were converted to human gene symbols, whatever the organism studied; row order is not kept.

Column: 12885_2019_5752_MOESM1_ESM.xls-Tabelle1-Gene
Caption: NanoString nCounter System (NanoString Technologies, Seattle USA). The genes are listed in additional file **1**  Gene Identifications, Categories and Score affiliations. The list contains all the genes (gene symbols and accession numbers). The column marked “Score” indicates for each gene whether it is part of PAM50 (1), RISK (2), RS (3) and/or EP (4). ROR-P is part of PAM50. Reference genes are marked (Ref). (XLS 32 kb)
Genes (96): GUSB, MIA, CCNE1, SCUBE2, RPL13A, TYMS, MMP11, MAPT, CCNB1, UBB, CDC20, CENPF, RRM2, ESR1, KIF20A, RBBP8, AR, XBP1, MAP3K1, GSTM1, CD68, SF3A1, UBE2C, TFRC, STC2, SERPINA3, MYB, KRT14, EXO1, AZGP1, BLVRA, DHCR7, PIK3CA, PTTG1, BIRC5, MYC, KIF2C, CTSV, GATA3, EGFR, CDKN1B, MAP2K4, KRT5, GREB1, SFRP1, CDH1, MYBL2, ACTB, PSMC4, PGR, NDC80, AKT1, PIK3R1, ERBB2, MLPH, CCNB2, TMEM45B, CEP55, PTEN, BAG1, GAPDH, CCNE2, FOXC1, MRPL19, FOXA1, PRC1, TOP2A, CALM2, RPLP0, MELK, FOS, GPR160, MDM2, ERBB4, OAZ1, ORC6, CXXC5, MKI67, MGP, CDH3, PHGDH, KMT2C, ACTR3B, IL6ST, BCL2, UBE2T, ANLN, KRT17, SLC39A6, NAT1, AURKA, GRB7, CDK1, SPAG5, FGFR4, RAB31
